Paper: PMC5323411
Gene lists read by software from the paper's tables and supplementary files (Rummagene). Names were converted to human gene symbols, whatever the organism studied; row order is not kept.

Column: fphar-08-00086.nxml--Taxanes
Genes (7): ABCB1, CYP2C8, CYP3A4, CYP3A5, EPHA5, FGD4, FZD3
